Paper: PMC11130376
Source: Rummagene, which extracts columns of genes from supplementary tables. Genes are given as human symbols even where the study used another organism, and not in the table's order.

Column: fimmu-15-1333563.nxml-Table_1-Target_gene
Genes (10): COL11A1 ETNK1 FBXW7 FGFR3 LZTFL1 MDM2 PTEN SPRY2 VDAC1 XIAP
